Paper: PMC10079955
Source: Rummagene, which extracts columns of genes from supplementary tables. Genes are given as human symbols even where the study used another organism, and not in the table's order.

Column: 41419_2023_Article_5762.nxml--CXCL5
Caption: molecular function, which contained 78 DEGs, most of which were downregulated (Fig. 6B, Table **1**)  The 78 genes analyzed for Fig. 6COGNTHBS4GDF10NRTNNTSCRLF1GREM2POMCLACRTGASTCMTM5INSL4IAPPC10orf99
Genes (15): CALCB MIA PF4V1 SST CXCL8 CXCL11 CHGB IL17B RETNLB IL17A IL36G CCL18 GDF5 ADIPOQ CALCA

Column: 41419_2023_Article_5762.nxml--CCL20
Genes (15): IFNL2 RLN2 DEFB4A IFNG IFNB1 CARTPT CXCL6 STC2 CCL14 EPHA7 REG1A CXCL10 CCL16 FGF21 CCK

Column: 41419_2023_Article_5762.nxml--GAL
Genes (15): IL36B PTN LEP GH2 EDN3 SLURP1 IL36A IL36RN EPO CSF2 DKK1 INSL6 ANGPT4 IL17C CCL8

Column: 41419_2023_Article_5762.nxml--CCL7
Genes (14): FGF10 IL1A FGF23 WNT6 IFNL1 SEMA6D PENK FGF14 FAM3D CCL13 CSH2 IGF1 PPBP GHRH

Column: 41419_2023_Article_5762.nxml--CXCL1
Genes (14): GAST INSL4 THBS4 LACRT GPR15LG IAPP OGN POMC CRLF1 CMTM5 GDF10 NTS NRTN GREM2
